Paper: PMC9794594 (part 8 of 8)
Source: Rummagene, which extracts columns of genes from supplementary tables. Genes are given as human symbols even where the study used another organism, and not in the table's order.

Column: DataSheet_1.xlsx-ST12-Unnamed_13
Caption: 2021. For the ICGC-Pancreatic Cancer - Australia (ICGC-PACA-AU) cohort, data were obtained from the **Supplementary Material**  Click here for additional data file
Genes (49): ABCC1, ATOX1, CAT, CDKN2D, EGLN2, ERCC2, FES, FTL, G6PD, GCLC, GCLM, GLRX, GLRX2, GPX3, GPX4, GSR, HHEX, HMOX2, IPCEF1, JUNB, LAMTOR5, LSP1, MBP, MGST1, MPO, MSRA, NDUFA6, NDUFB4, NDUFS2, NQO1, OXSR1, PDLIM1, PFKP, PRDX1, PRDX2, PRDX4, PRDX6, PRNP, PTPA, SBNO2, SCAF4, SELENOS, SOD1, SOD2, SRXN1, STK25, TXN, TXNRD1, TXNRD2

Column: DataSheet_1.xlsx-ST12-Unnamed_14
Caption: 2021. For the ICGC-Pancreatic Cancer - Australia (ICGC-PACA-AU) cohort, data were obtained from the **Supplementary Material**  Click here for additional data file
Genes (42): ADAM17, AXIN1, AXIN2, CCND2, CSNK1E, CTNNB1, CUL1, DKK1, DKK4, DLL1, DVL2, FRAT1, FZD1, FZD8, GNAI1, HDAC11, HDAC2, HDAC5, HEY1, HEY2, JAG1, JAG2, KAT2A, LEF1, MAML1, MYC, NCOR2, NCSTN, NKD1, NOTCH1, NOTCH4, NUMB, PPARD, PSEN2, PTCH1, RBPJ, SKP2, TCF7, TP53, WNT1, WNT5B, WNT6

Column: DataSheet_1.xlsx-ST12-Unnamed_15
Caption: 2021. For the ICGC-Pancreatic Cancer - Australia (ICGC-PACA-AU) cohort, data were obtained from the **Supplementary Material**  Click here for additional data file
Genes (54): ALDH6A1, CDIPT, IMPA1, IMPA2, INPP1, INPP4A, INPP4B, INPP5A, INPP5B, INPP5E, INPP5J, INPP5K, INPPL1, IPMK, IPPK, ISYNA1, ITPK1, ITPKA, ITPKB, MINPP1, MIOX, OCRL, PI4KA, PI4KB, PIK3C2A, PIK3C2B, PIK3C2G, PIK3C3, PIK3CA, PIK3CB, PIK3CD, PIK3CG, PIKFYVE, PIP4K2A, PIP4K2B, PIP4K2C, PIP5K1A, PIP5K1B, PIP5K1C, PLCB1, PLCB2, PLCB3, PLCB4, PLCD1, PLCD3, PLCD4, PLCE1, PLCG1, PLCG2, PLCZ1, PTEN, SYNJ1, SYNJ2, TPI1

Column: DataSheet_1.xlsx-ST12-Unnamed_16
Caption: 2021. For the ICGC-Pancreatic Cancer - Australia (ICGC-PACA-AU) cohort, data were obtained from the **Supplementary Material**  Click here for additional data file
Genes (155): AKT1, AKT2, AKT3, BCL2L1, CBL, CBLB, CBLC, CCND1, CCND2, CCND3, CISH, CLCF1, CNTF, CNTFR, CREBBP, CRLF2, CSF2, CSF2RA, CSF2RB, CSF3, CSF3R, CSH1, CTF1, EP300, EPO, EPOR, GH1, GH2, GHR, GRB2, IFNA1, IFNA10, IFNA13, IFNA14, IFNA16, IFNA17, IFNA2, IFNA21, IFNA4, IFNA5, IFNA6, IFNA7, IFNA8, IFNAR1, IFNAR2, IFNB1, IFNE, IFNG, IFNGR1, IFNGR2, IFNK, IFNL1, IFNL2, IFNL3, IFNLR1, IFNW1, IL10, IL10RA, IL10RB, IL11, IL11RA, IL12A, IL12B, IL12RB1, IL12RB2, IL13, IL13RA1, IL13RA2, IL15, IL15RA, IL19, IL2, IL20, IL20RA, IL20RB, IL21, IL21R, IL22, IL22RA1, IL22RA2, IL23A, IL23R, IL24, IL26, IL2RA, IL2RB, IL2RG, IL3, IL3RA, IL4, IL4R, IL5, IL5RA, IL6, IL6R, IL6ST, IL7, IL7R, IL9, IL9R, IRF9, JAK1, JAK2, JAK3, LEP, LEPR, LIF, LIFR, MPL, MYC, OSM, OSMR, PIAS1, PIAS2, PIAS3, PIAS4, PIK3CA, PIK3CB, PIK3CD, PIK3CG, PIK3R1, PIK3R2, PIK3R3, PIK3R5, PIM1, PRL, PRLR, PTPN11, PTPN6, SOCS1, SOCS2, SOCS3, SOCS4, SOCS5, SOCS7, SOS1, SOS2, SPRED1, SPRED2, SPRY1, SPRY2, SPRY3, SPRY4, STAM, STAM2, STAT1, STAT2, STAT3, STAT4, STAT5A, STAT5B, STAT6, TPO, TSLP, TYK2

Column: DataSheet_1.xlsx-ST12-Unnamed_17
Caption: 2021. For the ICGC-Pancreatic Cancer - Australia (ICGC-PACA-AU) cohort, data were obtained from the **Supplementary Material**  Click here for additional data file
Genes (150): APC, APC2, AXIN1, AXIN2, BTRC, CACYBP, CAMK2A, CAMK2B, CAMK2D, CAMK2G, CCND1, CCND2, CCND3, CER1, CHD8, CHP1, CHP2, CREBBP, CSNK1A1, CSNK1A1L, CSNK1E, CSNK2A1, CSNK2A2, CSNK2B, CTBP1, CTBP2, CTNNB1, CTNNBIP1, CUL1, CXXC4, DAAM1, DAAM2, DKK1, DKK2, DKK4, DVL1, DVL2, DVL3, EP300, FBXW11, FOSL1, FRAT1, FRAT2, FZD1, FZD10, FZD2, FZD3, FZD4, FZD5, FZD6, FZD7, FZD8, FZD9, GSK3B, JUN, LEF1, LRP5, LRP6, MAP3K7, MAPK10, MAPK8, MAPK9, MMP7, MYC, NFAT5, NFATC1, NFATC2, NFATC3, NFATC4, NKD1, NKD2, NLK, PLCB1, PLCB2, PLCB3, PLCB4, PORCN, PPARD, PPP2CA, PPP2CB, PPP2R1A, PPP2R1B, PPP2R5A, PPP2R5B, PPP2R5C, PPP2R5D, PPP2R5E, PPP3CA, PPP3CB, PPP3CC, PPP3R1, PPP3R2, PRICKLE1, PRICKLE2, PRKACA, PRKACB, PRKACG, PRKCA, PRKCB, PRKCG, PRKX, PSEN1, RAC1, RAC2, RAC3, RBX1, RHOA, ROCK1, ROCK2, RUVBL1, SENP2, SFRP1, SFRP2, SFRP4, SFRP5, SIAH1, SKP1, SMAD2, SMAD3, SMAD4, SOX17, TBL1X, TBL1XR1, TBL1Y, TCF7, TCF7L1, TCF7L2, TP53, VANGL1, VANGL2, WIF1, WNT1, WNT10A, WNT10B, WNT11, WNT16, WNT2, WNT2B, WNT3, WNT3A, WNT4, WNT5A, WNT5B, WNT6, WNT7A, WNT7B, WNT8A, WNT8B, WNT9A, WNT9B

Column: DataSheet_1.xlsx-ST13-Supplementary_Table_13_Factors_secreted_from_activated_PSCs_related_to_the_development_of_PDAC_and_potentially_involved_in_EMT_formation
Caption: 2021. For the ICGC-Pancreatic Cancer - Australia (ICGC-PACA-AU) cohort, data were obtained from the **Supplementary Material**  Click here for additional data file
Genes (17): CCN2, CDH11, CXCL12, CXCL8, FERMT2, HGF, IL1B, IL6, LGALS1, MMP3, NGFR, PAK1, PALD1, PLOD2, POSTN, S100A4, VEGFA

Column: DataSheet_1.xlsx-ST15-Suplimentary_table_15_-_A_PLAU_association_with_matrisome_gene_signatures_in_PDAC
Caption: 2021. For the ICGC-Pancreatic Cancer - Australia (ICGC-PACA-AU) cohort, data were obtained from the **Supplementary Material**  Click here for additional data file
Genes (49): ADAMTS4, ADAMTSL1, ANXA1, ANXA4, BGN, BMP1, CILP, COL11A1, COL6A1, COL6A2, COL6A3, COL8A1, COL8A2, CTSB, CTSD, EFEMP1, EMILIN1, FBLN2, FBN1, FN1, HMCN1, IGFBP3, LAMA4, LAMC2, LGALS1, LGALS4, LOX, LOXL1, LTBP1, LTBP2, MATN2, MFAP2, MMP2, PCOLCE, PLOD1, PLOD2, POSTN, PXDN, S100A16, S100A9, SERPINH1, SRPX2, TGFB1, TGFBI, TGM2, THBS1, THBS2, TNC, VCAN

Column: DataSheet_1.xlsx-ST17-Supplementary_Table_17_Differentially_expressed_gene_signature_at_protein_level_in_CPTAC-PDAC_cohort
Caption: 2021. For the ICGC-Pancreatic Cancer - Australia (ICGC-PACA-AU) cohort, data were obtained from the **Supplementary Material**  Click here for additional data file
Genes (33): ACACB, AHNAK2, ARHGAP24, BCAR3, CAPN6, CD44, CDH3, FHIT, GAPDH, GJB3, HMGA2, ITGA3, KIAA0513, KRT13, LY6D, MET, OTC, PDE8A, PKM, PLOD2, PPL, PPP1R14B, PRDM16, PTPN14, S100A16, SACK1A, SLC39A10, TGM2, TMOD3, TRMT112, WWP2, YWHAG, ZFP3

Column: DataSheet_1.xlsx-ST18-Unnamed_1
Caption: 2021. For the ICGC-Pancreatic Cancer - Australia (ICGC-PACA-AU) cohort, data were obtained from the **Supplementary Material**  Click here for additional data file
Genes (10): AGR2, CLMB, DDC, GATA6, ITGA3, KRT5, LGALS4, REG4, S100A2, SACK1A
